Paper: PMC2373894
Source: Rummagene, which extracts columns of genes from supplementary tables. Genes are given as human symbols even where the study used another organism, and not in the table's order.

Column: jbiol53.nxml--Gene_symbol
Caption: gene-by-gene analysis to determine which genes showed a significant sex difference in expression. Of 5**2**  Zebra finch genes showing sex difference in more than one tissueCBWD1CyclophilinDNAJA1ERCC8FSTHSD17B4LUZP1MCCC2PSIP1RIOK2RPS6SMARCA2TARSTNPO1UBAP2LUHRF2
Genes (15): DNAJA1, ERCC8, FST, HSD17B4, LUZP1, MCCC2, PSIP1, RIOK2, RPS6, SMARCA2, TARS1, TNPO1, UBAP2L, UHRF2, ZNG1A
